Paper: PMC9812290
Source: Rummagene, which extracts columns of genes from supplementary tables. Genes are given as human symbols even where the study used another organism, and not in the table's order.

Column: can-22-1628_supplementary_data_suppsf1-sf10st1-st6_sn1-sn2.docx-7-Table_S9_Gene_fusion_detected_in_an_AML_patient_sample
Caption: Supplementary figure S1-S10, Supplementary table S1-S6 and S8-S9, Supplementary note 1-2  Click here for additional data file
Genes (7): HNRNPH1, EEF1A1, SYN3, PTMA, NBEAL1, RPS25, RUNX1

Column: can-22-1628_supplementary_data_suppsf1-sf10st1-st6_sn1-sn2.docx-7-Table_S9_Gene_fusion_detected_in_an_AML_patient_sample_1
Caption: Supplementary figure S1-S10, Supplementary table S1-S6 and S8-S9, Supplementary note 1-2  Click here for additional data file
Genes (7): ACTB, ARL14EPL, RUNX1T1, KMT2C, DTWD2, RPL12, ACOT13
